Paper: PMC9674037
Gene lists read by software from the paper's tables and supplementary files (Rummagene). Names were converted to human gene symbols, whatever the organism studied; row order is not kept.

Column: v1.xml-Table_2-Gene
Genes (10): BRAF CBL HRAS KRAS NRAS PTPN11 RAF1 RIT1 SHOC2 SOS1
